Gene lists read by software from the paper's tables and supplementary files (Rummagene). Names were converted to human gene symbols, whatever the organism studied; row order is not kept.

Genes (786): AASS, ABCA8, ACYP1, ADAM22, ADCY6, ADGB, ADH1B, ADPRH, ADRA2A, ADRB1, AGBL2, AGBL3, AGBL5, AGTPBP1, AK1, AK5, AK7, AK9, AKAP14, ALG6, ALKBH7, ALMS1, ANAPC10, ANK2, ANK3, ANKAR, ANKEF1, ANKIB1, ANKMY1, ANKRD26, ANKRD42, ANKRD45, ANKRD53, ANKRD60, ANKRD66, ANKRD9, ARHGAP27, ARL11, ARL2, ARL2BP, ARL3, ARMC2, ARMC3, ARMC9, ARMH1, ATP2C2, AXDND1, B3GNT5, B4GALT3, B9D2, BBOF1, BBS1, BBS12, BBS2, BBS4, BBS7, BBS9, BDH1, BEND5, BICDL2, BMAL1, BORA, BSPRY, BTBD17, BTG3, C10orf53, C10orf67, C11orf16, C11orf65, C16orf46, C18orf54, C19orf44, C21orf58, C22orf15, C22orf23, C2CD3, C6orf118, C6orf120, C7orf57, C8orf34, CAPS2, CAPSL, CASZ1, CATIP, CAV1, CBARP, CBY1, CC2D2A, CCDC112, CCDC13, CCDC138, CCDC14, CCDC142, CCDC146, CCDC148, CCDC15, CCDC150, CCDC157, CCDC158, CCDC160, CCDC166, CCDC169, CCDC17, CCDC170, CCDC171, CCDC175, CCDC177, CCDC18, CCDC180, CCDC181, CCDC191, CCDC24, CCDC27, CCDC30, CCDC33, CCDC34, CCDC40, CCDC57, CCDC60, CCDC61, CCDC63, CCDC66, CCDC77, CCDC78, CCDC89, CCDC92, CCNA1, CCNO, CCP110, CCT4, CDC14A, CDC20B, CDC25A, CDHR4, CDK20, CDKL2, CDKL4, CDKL5, CDKN1A, CEACAM19, CELF5, CEP104, CEP112, CEP120, CEP126, CEP128, CEP131, CEP135, CEP15, CEP152, CEP162, CEP164, CEP19, CEP20, CEP290, CEP295, CEP350, CEP41, CEP44, CEP57L1, CEP70, CEP76, CEP78, CEP83, CEP85, CEP89, CEP97, CERKL, CES1, CETN3, CFAP100, CFAP107, CFAP119, CFAP126, CFAP141, CFAP157, CFAP161, CFAP184, CFAP20, CFAP210, CFAP221, CFAP251, CFAP276, CFAP298, CFAP36, CFAP410, CFAP418, CFAP43, CFAP44, CFAP45, CFAP46, CFAP52, CFAP53, CFAP57, CFAP61, CFAP65, CFAP69, CFAP70, CFAP73, CFAP74, CFAP91, CFAP95, CFAP96, CFAP97, CFAP97D1, CFC1B, CHAC2, CHFR, CHL1, CHST8, CIBAR2, CIDEC, CIMAP1A, CIMAP2, CIMAP3, CIMIP1, CIMIP2B, CIMIP2C, CIMIP4, CIMIP5, CIMIP6, CIMIP7, CKB, CLBA1, CLDN34, CLHC1, CLIC3, CLMP, CLXN, CMYA5, CNTLN, CNTRL, CNTROB, COMMD1, COPS5, CPAP, CPLANE1, CRISP2, CROCC, CSPP1, CYB5D1, CYLD, CYP2J2, DAW1, DCDC2, DCDC2B, DEPDC1B, DEUP1, DGKD, DIP2A, DLEC1, DLGAP4, DNAAF1, DNAAF10, DNAAF11, DNAAF19, DNAAF2, DNAAF3, DNAAF4, DNAAF5, DNAAF6, DNAAF9, DNAH1, DNAH10, DNAH2, DNAH6, DNAH7, DNAH9, DNAI1, DNAI2, DNAI3, DNAI4, DNAI7, DNAJB13, DNAL1, DNAL4, DNALI1, DOP1A, DRC1, DRC10, DRC11, DRC12, DRC2, DRC3, DRC4, DRC5, DRC7, DRC8, DYDC2, DYNC2I1, DYNC2I2, DYNC2LI1, DYNLRB2, DYNLT1, DYNLT2B, DYNLT5, DZANK1, DZIP1L, ECE2, EFCAB10, EFCAB12, EFCAB5, EFCAB6, EFCAB7, EFHB, EFHC1, EFHC2, EIF2AK2, EIF4E3, EIF4ENIF1, ELMO3, ELOVL2, ELOVL4, ELOVL6, EML6, ENKD1, ENKUR, ENO4, ENY2, EPHX1, ERICH3, FAIM, FAM149A, FAM161A, FAM161B, FAM169A, FAM174A, FAM177A1, FAM184A, FAM20C, FAM221A, FAM227A, FAM227B, FAM228B, FAM47E, FAM81B, FANK1, FARP2, FBF1, FBN1, FBXL13, FBXL2, FBXO15, FBXO16, FBXO36, FBXO43, FBXO8, FBXW10, FBXW9, FDXR, FGD3, FHDC1, FLACC1, FLNC, FOXJ1, FOXN4, FOXQ1, FRMPD2, FSIP1, FUZ, GADD45A, GDAP1L1, GGT6, GINS3, GIT2, GJB2, GMPPA, GMPR, GPR156, GUCY2F, GZF1, HACD2, HDHD5, HEATR4, HEATR6, HES1, HESX1, HOATZ, HOMER2, HSBP1, HSP90AA1, HYDIN, HYLS1, IFT122, IFT140, IFT172, IFT22, IFT25, IFT27, IFT38, IFT43, IFT46, IFT52, IFT54, IFT56, IFT57, IFT70B, IFT74, IFT80, IFT81, IFT88, IFTAP, INPP5E, INTU, IQCB1, IQCC, IQCE, IQCH, IQCK, IQUB, IRAK1BP1, IRF4, IVNS1ABP, KATNAL1, KATNAL2, KATNB1, KATNIP, KBTBD8, KCNA4, KCNMB3, KCNRG, KIAA0513, KIAA0586, KIAA0753, KIAA1549L, KIAA2012, KIF17, KIF19, KIF24, KIF27, KIF2A, KIF3A, KIF3B, KIF6, KIF9, KIFAP3, KIT, KLF2, KLHDC8A, KLHDC9, KRT36, LCA5, LDLRAD2, LEKR1, LGALSL, LGMN, LKAAEAR1, LMNTD1, LPAR3, LPCAT4, LPIN2, LRGUK, LRP2BP, LRRC18, LRRC27, LRRC34, LRRC36, LRRC43, LRRC45, LRRC49, LRRC56, LRRC61, LRRC63, LRRC69, LRRC71, LRRC72, LRRC73, LRRC74B, LRRC9, LRRCC1, LRRD1, LRRIQ1, LRRIQ4, LZTFL1, MAK, MAP2, MAP3K19, MAP9, MAPK15, MAPKBP1, MAPRE3, MATCAP2, MCIDAS, MCM4, MDH1B, MEIG1, MEIS2, MEP1B, MID1IP1, MIIP, MINDY4, MKS1, MNS1, MOK, MORN1, MORN2, MORN3, MORN5, MSRB2, MTAP, MTMR11, MTUS2, MXD3, MYB, MYCBP, MYCBPAP, MYPOP, MZT1, NCS1, NEK1, NEK11, NEK2, NEK4, NEK5, NELL2, NFE2L3, NIN, NIPAL1, NIT2, NLRC3, NME5, NME6, NME7, NME8, NOXRED1, NPHP1, NPHS2, NRDE2, NSUN7, NUDT9, OBI1, ODAD3, ODF2L, OSCP1, PACRGL, PAK1, PAK1IP1, PANK2, PAQR5, PAQR8, PARP12, PAX7, PCM1, PCNT, PCNX4, PDE9A, PDHB, PEX11A, PFKP, PFN4, PHOSPHO2, PIBF1, PIERCE1, PIERCE2, PIH1D1, PIH1D2, PIP5KL1, PKD1L2, PLK4, POC1A, POC5, POFUT2, POMT2, PPIL6, PPP1R35, PPP1R42, PPP2R3C, PPP4R4, PRR18, PRXL2C, PURG, RAB11FIP4, RAB28, RAB36, RABEPK, RABL2B, RBL2, RCBTB2, RFX1, RFX2, RFX3, RGS12, RGS9BP, RHPN1, RIBC2, RITA1, RLN3, RNF223, RNF25, RNF32, ROPN1L, RP2, RPGRIP1L, RSPH1, RSPH10B2, RSPH14, RSPH3, RSPH4A, RSPH9, RTTN, RUVBL1, RUVBL2, RXFP1, SAMD15, SANBR, SAXO1, SAXO2, SAXO4, SAXO6, SCCPDH, SCLT1, SERTAD4, SFI1, SGPP2, SGSM1, SIX2, SIX3, SLAIN2, SLC16A12, SLC24A3, SLC25A22, SLC26A5, SLC2A10, SLC30A1, SLC7A7, SLX1A, SMC1B, SMPX, SOCS5, SOX21, SOX7, SP7, SPA17, SPACA9, SPAG1, SPAG17, SPAG6, SPAG8, SPATA13, SPATA17, SPATA18, SPATA4, SPATA45, SPATA6, SPATA6L, SPATS1, SPDYA, SPEF1, SPEF2, SPHK1, SPICE1, SPMAP2L, SPMIP10, SPMIP11, SPMIP2, SPMIP8, SPTLC3, SPTSSB, SRPK2, SSBP2, SSNA1, SSTR5, SSX2IP, STIL, STK33, STK36, STMND1, STPG1, STPG4, STX10, STYK1, SUN2, SURF4, SYT10, TBATA, TBC1D19, TBC1D31, TBC1D32, TBCCD1, TBCEL, TCHP, TCP11L2, TCTN1, TCTN2, TCTN3, TECR, TEKT1, TEKT2, TEKT3, TEX26, TEX9, TM4SF1, TM4SF18, TMBIM1, TMEM107, TMEM11, TMEM138, TMEM17, TMEM216, TMEM218, TMEM237, TMEM238, TMEM53, TMEM67, TMEM80, TOGARAM2, TOLLIP, TPGS1, TPGS2, TRAPPC1, TRIM13, TRIM32, TRMT9B, TRPM2, TSC22D1, TSGA10, TTBK2, TTC12, TTC16, TTC21A, TTC23L, TTC24, TTC29, TTC34, TTC39A, TTC6, TTC8, TTLL1, TTLL10, TTLL13, TTLL4, TTLL5, TTLL7, TTLL9, TUBA1A, TUBA1B, TUBA1C, TUBB2B, TUBB4B, TUBGCP4, TXN, UAP1L1, UBE2C, UBE2U, UBXN10, UBXN11, ULK4, UNC119B, USH1G, USP21, USP3, VSTM5, VWA3A, VWA3B, WARS1, WAS, WDPCP, WDR19, WDR31, WDR35, WDR38, WDR47, WDR49, WDR5, WDR54, WDR5B, WDR88, WDR90, WDR97, WRAP73, XRRA1, XYLT2, YBEY, YES1, YPEL1, ZBBX, ZBTB18, ZC2HC1A, ZDHHC1, ZDHHC17, ZDHHC2, ZMYND10, ZMYND12, ZNF474, ZNF605, ZNF79
Column: pgen.1006538.s026.xlsx-Core_MCC_human_orthologs-Ensembl_ID

Genes (84): ABCB9, ACAA2, ACOD1, ADA, ARHGAP30, ARHGAP45, ASB10, BCAR3, BCO2, BCS1L, CCN2, CCNE2, CDC25B, CDC42SE2, CDK5R1, CDX2, CNFN, COL17A1, COL9A3, CRABP2, DLC1, EMX2, ENC1, EPB41L3, EXD2, FBLN2, FJX1, FZD7, GFRA1, GLUL, GMNN, GRAMD1A, HEBP2, HES5, HEY1, HSPB7, IFFO2, IL17RD, IL4I1, KIRREL1, KLF2, KLHDC10, KREMEN2, LRIG3, MACF1, MEX3A, MTFP1, MYO1D, NCKAP5L, NEDD9, NOTCH1, NPTX2, NRARP, NRBF2, NUAK1, P2RY1, PHLDB1, PKDCC, PLOD2, PRRT4, PSAT1, RBM38, RBM44, RETN, ROR2, S1PR1, SH3GL2, SHISA2, SMTN, SOCS3, SOX11, SOX9, SP5, STK40, SULF1, TAPBP, TBXT, TK1, TMEM45B, TRAF2, YRDC, ZC3H12A, ZHX2, ZNF219
Column: pgen.1006538.s025.xlsx-Sheet1-GBX2
Caption: S4 Table, or with embryonic age (Fig 1F, S1C and S1D Fig, S5 and **S6**)  Genes associated with progenitors harvested late.Listed is a group of genes clustered by similarity of expression as determined in S4 Fig.(XLSX)  Click here for additional data file

Genes (82): ABCB9, ACAA2, ACOD1, ADA, ARHGAP30, ARHGAP45, ASB10, BCAR3, BCO2, BCS1L, CCN2, CCNE2, CDC25B, CDC42SE2, CDK5R1, CDX2, CNFN, COL17A1, COL9A3, CRABP2, DLC1, EMX2, ENC1, EPB41L3, EXD2, FBLN2, FJX1, FZD7, GFRA1, GLUL, GMNN, GRAMD1A, HEBP2, HES5, HEY1, HSPB7, IFFO2, IL17RD, IL4I1, KIRREL1, KLF2, KLHDC10, KREMEN2, LRIG3, MACF1, MEX3A, MTFP1, MYO1D, NCKAP5L, NEDD9, NOTCH1, NPTX2, NRARP, NRBF2, NUAK1, P2RY1, PKDCC, PLOD2, PRRT4, PSAT1, RBM38, RBM44, RETN, ROR2, S1PR1, SH3GL2, SHISA2, SMTN, SOCS3, SOX11, SOX9, SP5, STK40, SULF1, TBXT, TK1, TMEM45B, TRAF2, YRDC, ZC3H12A, ZHX2, ZNF219
Column: pgen.1006538.s025.xlsx-Sheet1-ENSG00000168505

Genes (383): ABCA8, ADAM22, ADGB, ADRB1, AGBL2, AGTPBP1, AK1, AK7, AK9, ALMS1, ANGPT2, ANKAR, ANKEF1, ANKRD45, ARMC2, ARMC3, ARMH1, ATOSA, ATP2C2, AXDND1, B9D2, BBS1, BBS12, BBS4, BBS9, BTBD17, C10orf67, C11orf16, C21orf58, C2CD3, C5orf22, C8orf34, CAPS2, CAPSL, CASZ1, CATIP, CAV1, CCDC13, CCDC146, CCDC150, CCDC157, CCDC158, CCDC160, CCDC166, CCDC17, CCDC170, CCDC171, CCDC177, CCDC18, CCDC180, CCDC181, CCDC191, CCDC24, CCDC27, CCDC33, CCDC34, CCDC39, CCDC40, CCDC60, CCDC63, CCDC78, CCDC92, CCNA1, CCNO, CCP110, CDC14A, CDC20B, CDC25A, CDKL2, CDKL4, CEBPB, CEP112, CEP126, CEP128, CEP295, CEP41, CEP76, CEP83, CERKL, CETN2, CFAP107, CFAP126, CFAP157, CFAP161, CFAP184, CFAP206, CFAP210, CFAP221, CFAP251, CFAP298, CFAP43, CFAP44, CFAP45, CFAP46, CFAP47, CFAP52, CFAP53, CFAP57, CFAP61, CFAP65, CFAP68, CFAP69, CFAP70, CFAP74, CFAP91, CFAP96, CFAP97D1, CHL1, CIBAR2, CIMAP1A, CIMAP2, CIMIP2B, CIMIP6, CLHC1, CLXN, CNTLN, CNTRL, CNTROB, CPLANE1, CRACR2A, CROCC, CRYL1, CYLD, CYP11A1, DCDC2, DEUP1, DIXDC1, DLEC1, DNAAF1, DNAAF3, DNAAF4, DNAAF5, DNAAF6, DNAH1, DNAH10, DNAH2, DNAH6, DNAH7, DNAH9, DNAI1, DNAI3, DNAI7, DNAJB13, DNAL1, DNALI1, DNASE1L2, DNER, DRC1, DRC11, DRC2, DRC3, DRC4, DRC5, DRC7, DRC8, DYDC2, DYNC2I1, DYNC2I2, DYNLRB2, DYNLT5, DZANK1, DZIP1L, EFCAB10, EFCAB12, EFCAB5, EFCAB7, EFHB, EFHC1, EFHC2, EHBP1, ELMO3, ELOVL2, EML6, ENKUR, ENO4, FAM161A, FAM161B, FAM184A, FAM20C, FAM227A, FAM228B, FBXL13, FBXO16, FBXO36, FBXO43, FBXW10, FBXW9, FLNC, FOXJ1, FOXN4, FSIP1, GMPPA, GPR156, GSTO1, H2AC14, HES1, HOATZ, HSP90AA1, HYDIN, IFT122, IFT172, IFT56, IFT74, IFT81, IFT88, IQCH, IQCK, IQUB, KATNAL1, KATNIP, KCNA2, KCNH3, KCNRG, KIAA0586, KIF17, KIF24, KIF27, KIF3A, KIF9, KIFAP3, KIT, KLF2, KLHDC8A, KLHDC9, LEKR1, LMNTD1, LPAR3, LRGUK, LRRC23, LRRC27, LRRC34, LRRC36, LRRC45, LRRC49, LRRC61, LRRC63, LRRC71, LRRC72, LRRC73, LRRC9, LRRIQ1, LRRIQ4, MAK, MAP9, MAPK15, MAPK4, MCIDAS, MDH1B, MEIG1, MEST, MIIP, MNS1, MOK, MORN1, MORN3, MSRB2, MYCBP, MYCBPAP, MYLK, NEK11, NHSL2, NME5, NME7, NME8, NSUN7, ODAD3, OSCP1, PAK1IP1, PAQR5, PCNT, PDE9A, PIERCE1, PIH1D2, PIP5KL1, PLK4, POC5, PPIL6, PPP1R42, PPP4R4, PRXL2C, PURG, RAB28, RAB36, RABL2B, RBL2, RGS12, RGS22, RIBC2, RNF32, ROPN1L, RSPH1, RSPH10B2, RSPH14, RSPH3, RSPH4A, RSPH9, SAMD15, SANBR, SAXO1, SAXO2, SAXO4, SAXO6, SGPP2, SIX3, SLC26A5, SOX21, SOX7, SP7, SPA17, SPACA9, SPAG17, SPAG6, SPATA18, SPATA4, SPATA6L, SPATS1, SPEF1, SPEF2, SRPK2, SSTR5, STK33, STKLD1, STMND1, STPG1, STYXL1, SYNE1, TBATA, TBC1D32, TBCEL, TEKT1, TEKT2, TEKT3, TEKT4, TEX26, TEX36, TEX9, TM4SF18, TMEM107, TMEM221, TMEM232, TMEM53, TMEM67, TOGARAM2, TP73, TRIM13, TSGA10, TTC12, TTC21A, TTC24, TTC34, TTC6, TTC8, TTLL10, TTLL13, TTLL3, TTLL5, TTLL7, TTLL9, TUBA1A, TUBA1B, TUBA1C, UBXN11, VWA3B, WDPCP, WDR19, WDR35, WDR38, WDR49, WDR5, WDR5B, WDR88, WDR90, WDR93, WDR97, WRAP73, XRRA1, ZBBX, ZC2HC1A, ZDHHC1, ZDHHC17, ZMYND10, ZMYND12, ZNF474
Column: pgen.1006538.s021.xlsx-Sheet1-RAPGEF3
Caption: S1 Table and shown in S1 Fig; the cluster of genes themselves is in **S2 Table**  Genes associated with progenitors that become MCCs.RNAseq analysis was carried out on ectodermal progenitors manipulated by increasing (Notch+) or decreasing (Notch-) signaling, by increasing (Multicilin) or decreasing (dnMulticilin) Multicilin activity, by increasing Foxi1 activity, or by inhibiting E2f4 (dnE2f4) activity. Samples were collected at 3, 6 or 9 hour timepoints, corresponding to the equivalent of stages 13, 16, and 18, respectively, and hierarchical clustering performed on both samples and expression. Listed is a group of genes clustered by similarity of expression as shown in Fig 1F; also see S1 Fig. A more conservative list, based on the intersection of three comparisons using differential expression and corrected for multiple testing, can be found in S7 Table.(XLSX)  Click here for additional data file

Genes (374): ABCA8, ADAM22, ADGB, ADRB1, AGBL2, AGTPBP1, AK1, AK7, AK9, ALMS1, ANGPT2, ANKAR, ANKEF1, ANKRD45, ARMC2, ARMC3, ARMH1, ATOSA, ATP2C2, AXDND1, B9D2, BBS1, BBS12, BBS4, BBS9, BTBD17, C10orf67, C11orf16, C21orf58, C2CD3, C5orf22, C8orf34, CAPS2, CAPSL, CASZ1, CATIP, CAV1, CCDC13, CCDC146, CCDC150, CCDC157, CCDC158, CCDC160, CCDC166, CCDC17, CCDC170, CCDC171, CCDC177, CCDC18, CCDC180, CCDC181, CCDC191, CCDC24, CCDC27, CCDC33, CCDC34, CCDC40, CCDC60, CCDC63, CCDC78, CCDC92, CCNA1, CCNO, CCP110, CDC14A, CDC20B, CDC25A, CDKL2, CDKL4, CEBPB, CEP112, CEP126, CEP128, CEP295, CEP41, CEP76, CEP83, CERKL, CFAP107, CFAP126, CFAP157, CFAP161, CFAP184, CFAP210, CFAP221, CFAP251, CFAP298, CFAP43, CFAP44, CFAP45, CFAP46, CFAP52, CFAP53, CFAP57, CFAP61, CFAP65, CFAP69, CFAP70, CFAP74, CFAP91, CFAP96, CFAP97D1, CHL1, CIBAR2, CIMAP1A, CIMAP2, CIMIP2B, CIMIP6, CLHC1, CLXN, CNTLN, CNTRL, CNTROB, CPLANE1, CRACR2A, CROCC, CRYL1, CYLD, CYP11A1, DCDC2, DEUP1, DLEC1, DNAAF1, DNAAF3, DNAAF4, DNAAF5, DNAAF6, DNAH1, DNAH10, DNAH2, DNAH6, DNAH7, DNAH9, DNAI1, DNAI3, DNAI7, DNAJB13, DNAL1, DNALI1, DNASE1L2, DNER, DRC1, DRC11, DRC2, DRC3, DRC4, DRC5, DRC7, DRC8, DYDC2, DYNC2I1, DYNC2I2, DYNLRB2, DYNLT5, DZANK1, DZIP1L, EFCAB10, EFCAB12, EFCAB5, EFCAB7, EFHB, EFHC1, EFHC2, EHBP1, ELMO3, ELOVL2, EML6, ENKUR, ENO4, FAM161A, FAM161B, FAM184A, FAM20C, FAM227A, FAM228B, FBXL13, FBXO16, FBXO36, FBXO43, FBXW10, FBXW9, FLNC, FOXJ1, FOXN4, FSIP1, GMPPA, GPR156, GSTO1, HES1, HOATZ, HSP90AA1, HYDIN, IFT122, IFT172, IFT56, IFT74, IFT81, IFT88, IQCH, IQCK, IQUB, KATNAL1, KATNIP, KCNA2, KCNH3, KCNRG, KIAA0586, KIAA2012, KIF17, KIF24, KIF27, KIF3A, KIF9, KIFAP3, KIT, KLF2, KLHDC8A, KLHDC9, LEKR1, LMNTD1, LPAR3, LRGUK, LRRC27, LRRC34, LRRC36, LRRC45, LRRC49, LRRC61, LRRC63, LRRC71, LRRC72, LRRC73, LRRC74B, LRRC9, LRRIQ1, LRRIQ4, MAK, MAP9, MAPK15, MCIDAS, MDH1B, MEIG1, MIIP, MNS1, MOK, MORN1, MORN3, MSRB2, MYCBP, MYCBPAP, MYLK, NEK11, NHSL2, NME5, NME7, NME8, NSUN7, ODAD3, OSCP1, PAK1IP1, PAQR5, PCNT, PDE9A, PIERCE1, PIERCE2, PIH1D2, PIP5KL1, PLK4, POC5, PPIL6, PPP1R42, PPP4R4, PRXL2C, PURG, RAB28, RAB36, RABL2B, RBL2, RGS12, RGS22, RIBC2, RNF32, ROPN1L, RSPH1, RSPH10B2, RSPH14, RSPH3, RSPH4A, RSPH9, SAMD15, SANBR, SAXO1, SAXO2, SAXO4, SAXO6, SGPP2, SIX3, SLC26A5, SOX21, SOX7, SP7, SPA17, SPACA9, SPAG17, SPAG6, SPATA18, SPATA4, SPATA6L, SPATS1, SPEF1, SPEF2, SPMIP11, SRPK2, SSTR5, STK33, STMND1, STPG1, SYNE1, TBATA, TBC1D32, TBCEL, TEKT1, TEKT2, TEKT3, TEX26, TEX36, TEX9, TM4SF18, TMEM107, TMEM221, TMEM232, TMEM53, TMEM67, TOGARAM2, TP73, TRIM13, TSGA10, TTC12, TTC21A, TTC24, TTC34, TTC6, TTC8, TTLL10, TTLL13, TTLL3, TTLL5, TTLL7, TTLL9, TUBA1A, TUBA1B, TUBA1C, UBXN11, VWA3B, WDPCP, WDR19, WDR35, WDR38, WDR49, WDR5, WDR5B, WDR88, WDR90, WDR93, WDR97, WRAP73, XRRA1, ZBBX, ZC2HC1A, ZDHHC1, ZDHHC17, ZMYND10, ZMYND12, ZNF474
Column: pgen.1006538.s021.xlsx-Sheet1-ENSG00000079337

Genes (131): A4GNT, ABCC3, ABTB3, ADCY6, ANKRD9, ANO10, ANXA2, ARHGEF37, ASTL, ATP10B, ATP12A, ATP2A3, AXL, B3GNT5, B3GNT6, B3GNT7, BCAM, BICDL2, BOK, CA2, CADM4, CAMK2G, CAPN2, CAPN9, CBR4, CCN2, CD69, CLDN1, CNST, COL28A1, CRTAP, CYTH1, DENND1B, DLX6, ELAPOR1, ENPP2, EPB41L4A, EPN3, EREG, ESRRA, EYA2, EZR, FHIP1A, FIGN, FMO5, GALNT5, GBX2, GGT5, GJB1, GLB1L2, GOLGA3, GPD1, GPR37, GRAMD2B, HGF, HOPX, HOXA1, IKZF2, IL17RE, IRAK2, ITLN1, KCNJ2, KIAA1217, KLF5, KRT19, KRT222, LRIT3, MACROH2A1, MAP7, MAPK12, MID1IP1, MMP3, MUC4, MYZAP, NADK, NDRG1, NEURL1, NFE2L2, NIPAL2, NR2F1, NR2F2, NRG1, P2RY4, PFKP, PIK3R5, PKHD1L1, PLXNA2, PPP1R12A, PPP3R1, PRKAB2, PTPN13, PTPRD, RAB37, RAPGEF3, RASAL2, RCSD1, RDH11, REPS2, RETN, S1PR1, SCEL, SCN5A, SH3GL2, SLC18A1, SLC25A22, SLC2A12, SLC41A1, SLC6A3, SLIT2, SNAI2, SOD3, SPMAP1, SPRY4, SPTLC3, STARD9, STOM, STX3, SYTL1, TMC5, TMPRSS2, TNIK, TP63, TRARG1, TRIM59, TRPM7, TRPV6, USP2, VGLL1, YPEL1, YPEL2, ZC3H12A
Column: pgen.1006538.s023.xlsx-Sheet1-HOXA2
Caption: control, Fig 1F, S1A Fig, S3 Table, with Notch signaling (Fig 1F, S1B Fig, **S4 Table**)  Genes associated with progenitors with increased notch signaling.Listed is a group of genes clustered by similarity of expression as determined in S2 Fig.(XLSX)  Click here for additional data file

Genes (125): A4GNT, ABCC3, ABTB3, ADCY6, ANKRD9, ANO10, ANXA2, ARHGEF37, ASTL, ATP10B, ATP12A, ATP2A3, AXL, B3GNT5, B3GNT7, BCAM, BICDL2, BOK, CA2, CADM4, CAMK2G, CAPN2, CAPN9, CBR4, CCN2, CD69, CLDN1, CNST, COL28A1, CRTAP, CYTH1, DENND1B, DLX6, ELAPOR1, ENPP2, EPB41L4A, EPN3, EREG, ESRRA, EYA2, EZR, FHIP1A, FIGN, FMO5, GALNT5, GBX2, GGT5, GJB1, GLB1L2, GOLGA3, GPD1, GPR37, GRAMD2B, HGF, HOPX, HOXA1, IKZF2, IL17RE, IRAK2, ITLN1, KCNJ2, KIAA1217, KLF5, KRT19, LRIT3, MACROH2A1, MAP7, MAPK12, MID1IP1, MUC4, MYZAP, NADK, NDRG1, NEURL1, NFE2L2, NIPAL2, NR2F1, NR2F2, NRG1, P2RY4, PFKP, PIK3R5, PKHD1L1, PLXNA2, PPP1R12A, PPP3R1, PRKAB2, PTPN13, PTPRD, RAB37, RAPGEF3, RASAL2, RCSD1, RDH11, REPS2, RETN, S1PR1, SCEL, SCN5A, SH3GL2, SLC18A1, SLC25A22, SLC2A12, SLC41A1, SLC6A3, SLIT2, SNAI2, SOD3, SPRY4, SPTLC3, STARD9, STOM, STX3, SYTL1, TMC5, TMPRSS2, TNIK, TP63, TRARG1, TRPM7, USP2, VGLL1, YPEL1, YPEL2, ZC3H12A
Column: pgen.1006538.s023.xlsx-Sheet1-ENSG00000105996

Genes (48): BMP7, CDO1, CRIPTO, CTDSPL2, CUEDC2, EMX1, ERAP1, FOXI1, GATA4, GATA5, GPRC5C, H2AC21, H2BC14, HLA-DQB1, HS3ST1, KLF2, LHX5, LRRN1, LRWD1, MARCKSL1, NES, OTX2, PDGFB, PDGFRA, PHYH, PKN1, PMEPA1, POU3F2, POU5F1, PRDM1, PRSS27, RAB3IL1, RASD1, RGCC, SKIL, SLC6A14, SPRY2, TAT, TBX20, THNSL2, TRIM39, UNC93A, URGCP, ZFP1, ZNF300, ZNF484, ZP3, ZP4
Column: pgen.1006538.s024.xlsx-Sheet1-LRP2
Caption: S1B Fig, S4 Table, or with embryonic age (Fig 1F, S1C and S1D Fig, **S5**)  Genes associated with progenitors harvested early.Listed is a group of genes clustered by similarity of expression as determined in S3 Fig.(XLSX)  Click here for additional data file

Genes (43): BMP7, CDO1, CRIPTO, CTDSPL2, CUEDC2, EMX1, ERAP1, FOXI1, GATA4, GATA5, GPRC5C, H2AC21, HS3ST1, KLF2, LHX5, LRRN1, LRWD1, MARCKSL1, NES, OTX2, PDGFB, PDGFRA, PHYH, PKN1, PMEPA1, POU3F2, PRDM1, PRSS27, RAB3IL1, RASD1, RGCC, SKIL, SPRY2, TAT, TBX20, THNSL2, UNC93A, URGCP, ZFP1, ZNF300, ZNF484, ZP3, ZP4
Column: pgen.1006538.s024.xlsx-Sheet1-ENSG00000081479

Paper: PMC5245798 (part 3 of 3)
